Gene lists read by software from the paper's tables and supplementary files (Rummagene). Names were converted to human gene symbols, whatever the organism studied; row order is not kept.

Genes (12): CCN5, E2F1, EGFR, FGF2, HNF4A, IL1A, IL1B, IL6, OGA, TGFB1, TGFBR2, VEGFA
Column: CAS-107-609-s005.xlsx-Sheet1-Supplementary_Table_S4_IPA_analysis_of_up-stream_regulators_in_CD44v9_and_CD44v9-_HCCs
Caption: Table S4. Ingenuity pathway analysis of upstream regulators in CD44 variant 9 (CD44v9)+ and CD44v9− hepatocellular carcinomas  Click here for additional data file

Genes (50): APEX1, APOE, ARG1, ASS1, CANX, CES1, CFL1, COMT, CPS1, CRAT, CTNNB1, CYP2C8, CYP2C9, CYP2D6, CYP2E1, CYP3A4, CYP3A5, CYP4A11, CYP4F3, CYP8B1, DDX39A, ENO1, EPHX2, FABP1, FMO3, FMO5, FN1, G3BP1, G6PD, GSTA1, HKDC1, HSPA5, HSPA9, KRT18, KRT8, NHERF1, NQO1, OTC, PARP1, POSTN, PTMA, RAB35, SOD2, SYPL1, TAGLN2, TKT, TXN, UGP2, VIM, YWHAH
Column: CAS-107-609.nxml--Symbol
Caption: CD44v9+ and CD44v9− HCCs as compared to adjacent liver tissues are presented in Table **3**  Differentially expressed proteins in CD44 variant 9 (CD44v9)+ and CD44v9− hepatocellular carcinomas, identified by liquid chromatography MS/MSCD44v9 (+)NQO1SOD2EPHX2FMO3FMO5CYP2C8CYP2C9CYP2D6CYP2E1CYP3A4CYP3A5CYP4A11CYP4F3CYP8B1CES1COMTGSTA1TXNCTNNB1PTMAYWHAHHSPA5HSPA9CANXTKTG6PDHKDC1ENO1CRATUGP2ARG1ASS1CPS1OTCVIMKRT18KRT8CFL1SLC9A3R1TAGLN2POSTNFN1APEX1PARP1SYPL1G3BP1RAB35APOEFABP1DDX39A

Paper: PMC4970827
